Paper: PMC10576838
Gene lists read by software from the paper's tables and supplementary files (Rummagene). Names were converted to human gene symbols, whatever the organism studied; row order is not kept.

Column: NIHMS1897945-supplement-4.xlsx-DFSStatistics-Table_S4_Cell_cycle_genes_identified_by_STRING_analysis_and_correlated_with_disease-free_survival_in_human_PCa_Related_to_Figures_5_S5_and_S6
Caption: the CANCERTOOL interface,35 expression of the 38 “cell cycle” genes was correlated with DFS (**Table S4**)
Genes (38): BARD1, CCNB1, CCNE2, CDC6, CDT1, CENPI, CENPM, CEP170, DDIAS, E2F8, EME1, ERCC6L, ESCO2, GTSE1, INCENP, KIF11, KIF14, KIF15, KIF23, KIF26B, KIF2C, MASTL, MELK, NCAPG2, NUF2, NUSAP1, ORC1, PLK2, POLE, PRR11, RAD51AP1, RAD54L, SHCBP1, SKA1, ST18, TACC3, WDHD1, ZWILCH
